Source: Rummagene, which extracts columns of genes from supplementary tables. Genes are given as human symbols even where the study used another organism, and not in the table's order.

Genes (11): CXCL10 EIF2AK2 HERC5 IFI44L IFIT1 IFIT3 IFITM1 ISG15 NT5C3A OASL RSAD2
Column: main.nxml--GO_ID
Caption: of these genes in addition to the rank of each common biological process in (**Table 5**)  Ranking and Log (FC) of the commonly enriched biological processes and genesBiological ProcessRegulation of viral genome replication (GO:0045069)Negative regulation of viral life cycle (GO:1903901)Negative regulation of viral genome replication (GO:0045,071)Mutually enriched genesGeneIFIT1CXCL8ISG15EIF2AK2OASLIFITM1RSAD2

Genes (7): CXCL8 EIF2AK2 IFIT1 IFITM1 ISG15 OASL RSAD2
Column: main.nxml--Mutually_enriched_biological_processes

Genes (24): APOBEC3A CCL3 CCL3L1 CD83 CEACAM21 G0S2 HCAR2 HES1 IFI27 IFITM1 IL17RD LRRC37A2 LTK MT-ND5 NRBP2 PHACTR1 PPBP PRR5 SIGLEC1 SLCO1B1 SMIM10L1 USP18 ZBTB9 ZNF628
Column: mmc1.docx-0-Gene_1
Caption: Multimedia component 1

Genes (29): APOBEC3A B3GALT5 CXCL10 CXCL8 DPYSL5 EIF2AK2 FOSB HERC5 HLA-A IFI44L IFIT1 IFIT2 IFIT3 IL1B ISG15 JCAD KANSL2 KLHL7 NPIPB13 NT5C3A OASL RSAD2 SAMD9 SAMD9L SGK1 SLC12A9 SMCHD1 TRUB1 USP45
Column: mmc1.docx-0-Gene_2
Caption: Multimedia component 1

Paper: PMC8552046
